Paper: PMC8994080
Gene lists read by software from the paper's tables and supplementary files (Rummagene). Names were converted to human gene symbols, whatever the organism studied; row order is not kept.

Column: gox-10-e4241.nxml--Genetics_Gene_Mutations
Genes (5): SOX9 SNRPB RBM10 COL2A1 TGDS
